Source: Rummagene, which extracts columns of genes from supplementary tables. Genes are given as human symbols even where the study used another organism, and not in the table's order.

Genes (5): GAPDH, IL13, IL17A, IL1B, IL6
Column: ECAM2020-2893609.nxml--Genes
Caption: mRNA expression. The primer sequences used for the real-time PCR analysis are listed in **Table 1**  Primer sequence for real-time quantitative PCR (qPCR) analysisGAPDHTNF-αIL-1βIL-6IL-13IL-17

Paper: PMC7492937
